Paper: PMC8527883 (part 3 of 3)
Source: Rummagene, which extracts columns of genes from supplementary tables. Genes are given as human symbols even where the study used another organism, and not in the table's order.

Column: Table_1.xlsx-AGM-indianred4
Caption: 6 modules in the AGM dataset and 8 modules in the RM dataset ( **Supplementary Table 1**)  Click here for additional data file
Genes (62): RTEL1 SMG1 BRD8 RCVRN LUC7L SRRM2 TUBGCP4 KMT2C LRCH3 RAB3GAP2 SLC4A7 RBM4 SLC16A4 PFKFB1 ELP2 UGGT1 ZNF692 VPS13D EPS15L1 AFF4 HERC2 CDK13 MDN1 TFCP2 DGCR8 NCAPD3 ATXN3L TTBK2 LRSAM1 TMEM91 KDM1A WDR11 MYO5A GIT2 GBF1 PPFIA1 DMPK CADM3 ZNF37A CHST11 GNMT POU5F2 TRAM2 BIRC6 CHD7 CLASRP GATB HNRNPH1 NUP160 CAMTA2 LRBA SLC37A1 UBR4 PTPN23 MACF1 TSC22D1 CXCL16 MYCBP2 DZIP1L TPM2 UBE3C BBS2

Column: Table_1.xlsx-AGM-lightyellow
Caption: 6 modules in the AGM dataset and 8 modules in the RM dataset ( **Supplementary Table 1**)  Click here for additional data file
Genes (636): XAF1 PLCB3 TFG RASSF4 OAS3 NAPRT GATAD2A TUT7 MVP FAS CPPED1 IFIT3 CD2AP UGP2 NMI GPR108 MX2 TNFSF13 SERTAD1 CD46 AMD1 GRB2 IRF2BPL ALDH3A2 IFI6 SLC71A2 ATP5F1B P2RY13 TLR8 VDR SDC3 IFITM1 IFNAR2 H3-3B BRI3 POR RAB35 STAT5A TAP2 PSMA4 MPZL1 IFI27 GLS TANK IGFBP4 EMC8 PLA2G2D GRN MSANTD4 ZC3HAV1 CCPG1 RAB21 GNA15 TMEM94 DNAJB1 APOL4 CARD9 CAPG UBE2L6 ACP3 PLA2G4A SLC10A3 PSMB3 LGALS3BP ZNF618 PHRF1 ATF3 GNG10 CGAS CYRIB STAT1 DDX60 FBXL5 PPT1 AIM2 FCGR2B HSH2D TNFSF13B SH3BP2 SASH1 SYS1 ALDH1A1 SPSB1 NT5C2 SAMD9 PCGF5 PET117 TRIM26 IFIT2 FMNL2 EHD4 NCDN TMPRSS2 KAT2A SULF2 GLIPR2 CHRNB2 QKI TNFRSF1B SCIN HCK MLKL N4BP1 LMO2 TRAFD1 IST1 TAPBPL SLFN5 APOL2 PARP12 GLA PRKAR2B ATP6V1B2 CD300A RO60 RTN3 LMBRD1 SRGN PON2 MAFB TRIM38 CD63 TNFSF10 ISG20 RICTOR GIMAP8 SLC39A1 LTBR DDX18 MYD88 TRIM56 HPS1 BAK1 MOCOS FAM216B CRYBG3 CORO1A CTSZ TOR1B AHSA1 KPTN RPIA SHISA5 ISG15 USP25 TIMP1 PAPSS2 SLC18B1 CD274 BTG2 SUCNR1 ATP13A1 HFE DNPEP MVB12B TRANK1 CETP IFIT5 MRFAP1 SLC8A1 CASP4 P2RX7 PLA2G4C RTCB CHD1 MGST3 CASP7 JAK2 ITGAM GNB1 ATP6V0D1 TMX1 SIPA1L2 OAS1 CDHR2 ST8SIA5 PLAC8 MAPK14 NR1H2 MAPKAPK3 TNFAIP3 SIGLEC11 EFR3A ANKRD22 IL27 RAB31 SAMD4A ZNF221 LAMTOR1 SHPK NGFR ARHGDIA STAT2 ZNF267 DDX60L HCLS1 ERO1A BST2 GPR35 SHROOM4 STS WARS1 APLP2 AAGAB PJA2 NIN NDST1 AMOTL2 CISH RTP4 UAP1 GSDMD DRAM1 SLC43A3 DAPP1 THAP11 ARHGAP30 DCUN1D3 ARG2 TLR3 NUDT22 IRF2BP2 ADAR PSENEN ZDHHC12 TMED1 SIGLEC1 CNNM4 MLX IRF9 LCP1 EIF2AK2 PHACTR2 ACAA1 GBE1 RNF213 CSF2RA KIAA0232 C3AR1 ARHGEF11 VEZF1 RASSF3 MPZL2 PIK3CD HK3 RIPK3 ZNF697 HDGF TMEM87A DRD1 HELZ2 KCNJ15 ARID5A C1QB FCGR2A ZBTB7A RAB27A BCL2L14 TSPAN17 FAM20C GTPBP1 BIN1 PARP11 RNF13 TRIM21 IFI16 CASP10 KATNB1 SREBF1 SCPEP1 ATXN7 SPTBN5 SH3GLB1 LACTB NCF1 PTX3 VHL BATF2 EWSR1 RHOG ARFGAP3 TAPBP NAMPT USP18 CDHR5 ETV7 HLX RIPK2 OAS2 CD37 HEXD IGSF6 PARP10 ZNF311 ZKSCAN3 CHMP1A AANAT KLF2 LAMP1 MAFG BAZ2B JUNB DBF4B DHX58 NIPBL RAB8B MED17 GOLPH3 APOBEC3H CABP5 MARCKS HSPA8 RAB8A C2CD2 IL1B SLFN13 TMEM184B ROCK1 FBXO39 OASL SIK2 MX1 MOB1A EPB41L3 PSMB9 MCU RGS19 RAB4B ATP6V1C1 XPNPEP1 ZDHHC14 SPHK1 STX11 RAB39A SPATC1 RBM42 CMPK2 NIPA2 DAZAP2 VIM ETV6 TNFSF12 GPSM3 GNB4 VAMP3 TLR4 IFIH1 FZD1 DYNLT1 ARHGAP31 NOD2 ACO1 MOB3C PSMC5 TLR1 GTPBP2 SP110 IFI35 PRCP SERPING1 RAP2B RNASE2 JUP CXCL10 TYMP ELF1 DENND5A DOCK7 ANKFY1 GIMAP1 MTF1 ATP6V1A CMTM6 PHLDA3 CPOX RCSD1 TDRD7 UNC93B1 NLRC5 TRIM6 CCDC22 TM2D2 STK3 SOD2 PARP15 TAP1 SRGAP2 BAZ1A NANS FGD4 HSD17B11 CCRL2 ERP29 CPSF2 TLR6 BASP1 PSAP KIF13A RNF138 NUP205 PI4K2B LAMP2 AP5B1 TRIM14 LAP3 GNS FYB1 AFTPH IFI44 CLDND1 YIF1B USP38 IL10RA PSMB2 SIGLEC5 GSR TOR1AIP1 HNRNPH2 LASP1 PSMB5 QSOX1 CAP1 SLC15A3 ATP1B3 SECTM1 FHIP2A CD164 PELP1 CASP1 FDX1 TENT5A CNP MNDA RHOB PDCD1LG2 TOR2A NQO2 TRIM5 GAPDH CDK18 HARS1 CREM PTPRO SPTLC2 PML PSMD6 TLNRD1 KLF6 ALDOA SH3BP1 CCR1 RERE TMEM140 NBN PRRG4 GADD45B FPR3 MLF2 TRIL GFOD1 RPS6KA4 SCLT1 KIAA0930 IRF7 LARP4 IRF1 ATP6AP1 APOL6 GNAI2 PSME2 CTTNBP2NL SMTNL1 RAB20 GBP2 ALPK1 EPSTI1 CSRNP1 ELF4 VPS26A RIGI ADPGK NFKBIA RAB5C CMTR1 RNH1 CD53 MCEE PAQR8 RFK RNASEL TNFAIP2 OSTF1 SLC66A3 OS9 SLC66A1 USF1 NASP ECH1 PHF11 SPATS2L PCK2 MVB12A GIMAP2 SP100 SELL NFE2L2 PATL1 PRKCE HS6ST1 PLEKHO2 TIFA SCARF1 PLEK TAGAP PCDH20 IFIT1 HERC6 ITPK1 TFEC CARD6 ZCCHC2 TMEM123 SDCBP RIN2 HMOX1 LCP2 CPT2 NUAK2 SNX20 SCIMP VAT1 ERGIC3 RAB1A KCNK6 MAP7D1 FBXO6 CKAP4 S100A6 VCPIP1 SEPHS2 CACNG4 TRIM22 CSF1R GCH1 RAB44 MXD1 HRH2 BCAP31 TNFRSF21 CD300LF ITPRIPL2 KLHDC7B RHBDF2 TLR7 PARP14 SAMD9L RAB1B NRIP1 SPR NINJ1 FGL2 SOCS1 SQOR PIK3AP1 CSF1 AZU1 CALHM6 MSR1 HSPA1B GIMAP4 PARP9 LBR LYSMD2 GLRX IL1RN LYSMD3 ACSL4 ZNF581 TNFSF8 FKBP5 PTK2B STING1 MYO7B RNF19B PPM1J TRIM25 DTX3L EFHD2 FMR1 SNRK SNX10 LRG1 PLSCR1 RGL1 PSMB8 IDO1 STX12 KPNA5 LIPA YWHAH MOV10 IDH1 IRF5 RSAD2 RP2 ITPRID2 CORO2A FAM111A PSMB10 NAGK WSB1 GRK2 MSRA ADA2 RNF114 MS4A6A TTYH3 ZNFX1 LIF SMCHD1 CCDC170 HK2 TMEM176B GSN LGALS9 IFI44L NUB1 TKT DES IQSEC2 OSBPL11 ECI1 HERC5 ABHD6 GPRIN2 PTPN6

Column: Table_1.xlsx-AGM-midnightblue
Caption: 6 modules in the AGM dataset and 8 modules in the RM dataset ( **Supplementary Table 1**)  Click here for additional data file
Genes (750): ZC3H12A LLGL1 MAP3K4 BRD1 SORCS3 JAKMIP3 ZDHHC18 ADGRB1 ELFN1 NAGLU PPT2 TSPAN5 LMTK3 SALL1 EGR4 PDGFA GAMT OLFML2A ZBTB7C MEX3D LMTK1 RMI2 ORAI2 EDN3 CFAP263 LRFN1 GGACT HOXB3 TMEM121B LLGL2 ASPHD2 PRRT3 C2CD4C NRARP MAP3K15 SHANK1 TCFL5 IER5L CHKB GRID1 TSPAN10 NGLY1 ARFGAP1 NPAS3 IGSF21 CNOT6L LCNL1 MKS1 OLIG2 SNED1 VWA7 PTMS MARCKSL1 MRGPRF VAMP1 KCNK3 KLHL34 UBE2QL1 ADGRF5 SSC4D ANGPTL6 HNF4G NALCN HMX1 SOBP TNRC18 MYO15A HOXD11 HOXD8 FGF2 DLGAP3 RER1 GALK1 PRR12 CCDC184 FBRSL1 CASKIN1 TTLL10 FEV ST6GAL2 ZNF511 WIZ HES7 SYNPO MGAT5B UFD1 MLXIPL SYDE1 RNF139 ETNK2 BRSK2 ZNF787 CACNA1B SEMA6B NALF2 HAPLN2 SLC2A4RG JAG2 MUSTN1 TBX2 SIX2 SRSF1 GALNT9 SOWAHC FOXD3 GPRC5C LMLN APLN PIDD1 HSPB6 IRF3 EHMT1 CLEC11A SHISA7 EDA2R AKAP5 MKX MCRIP1 RUSC1 CA12 HMGCL C1RL LRRC10B GNAT2 ADGRL1 ARRDC4 MYO3A PRRT4 SERINC5 BTBD2 RPP21 GRIK5 SGSM2 FNDC5 PCP2 HEYL TBX4 IMPDH1 COL5A1 AHRR ZSCAN1 TCF15 GSC SH2D3A PGP GALR3 ENPP7 CEBPA SNCB SOX18 YJEFN3 TGFBR3L APBA3 CFL2 SHC3 HIP1 VSIG10L CAMK2N2 EPB41L5 CKB SLC2A6 HGS IGFN1 AIFM2 CACNG7 SLC2A11 TFAP2C MCCD1 OCEL1 MYT1L FOXD1 RAPSN SBF1 STK32C FGFR3 SEC16A SLIT3 DNAAF5 TRPM4 SLC25A10 ENTR1 IL17D CHST8 CHMP6 ZNF512B MPC2 GNAO1 GMEB2 DOT1L GUCY2D NMRK1 TRIM36 FOXL2 SLX9 GABRD EVI5L QRFPR LHX3 C1QTNF8 RIPK1 MRRF SARM1 TNPO2 CABP7 WDR86 CENPV SLC6A19 ERCC1 PRR18 RTL5 SLC13A5 ZFP92 ALX4 WT1 ACVR1B NTSR1 HUS1B WNT5A GDF10 RNASE4 CYGB INAFM1 HDAC10 ADRA1B CCDC169 CYS1 SNX27 CHPF PRTG PLEKHA7 SAPCD2 ATP6V1G2 SP5 DOCK3 TMEM18 MOV10L1 CA7 AFG1L ZIC5 EPHX3 SIX3 SCRN1 DGKZ EML2 GMPPB HIC1 ASMTL EEPD1 HES4 DIPK1B ZPLD1 NANOS1 TCEA2 GPR157 TANC1 TFF2 CAMK2N1 TERT FOXF1 AGPAT2 TRRAP NOS2 SPATA18 NR2F1 RAX GABRG3 PWWP2B ZBTB48 LRP4 TMEM121 FBXW9 ADAM11 ARSA CCDC17 HOXD1 B4GALNT1 ADGRL2 SAP25 NKX2-2 ADAMTS8 NRXN2 ASCL2 EEF1A2 GPSM1 SSTR3 NEU4 HES5 DNAJC27 PITX3 KANK1 STK11IP NEMP1 PRRG2 TLX3 B3GNT5 GPRIN1 ANKRD52 TOX3 PPP6R2 HS6ST3 RASD2 KLF16 HOOK2 RNF223 SOHLH2 IQSEC3 CRH COL15A1 ACSF3 ZNF784 XKR6 OTUD7A HES6 FAM171A2 SOX8 CERCAM ADM2 BHLHA9 MZT1 RDH10 AMER2 PRICKLE1 TTLL8 MPV17L2 TPPP SEMA6C EFS ONECUT2 DUSP9 BARX1 RIMKLA LRRC8E CRAMP1 DCDC2C SKOR1 MAST3 PPP1R16A PHLDA1 HSPG2 HOXC9 BHLHA15 FOXM1 ATN1 DTX3 KNCN CFAP46 TACC2 DIRAS1 DDX39A EPS8L2 ZNRF2 TECPR1 PCSK4 PRKAR1B SOX1 TMEM74B PCNT BEND4 FAM181B GRHL1 ARHGEF19 MEGF11 CCDC159 PI16 TFPT CACNA1A AJUBA CDH24 NOTUM DMRT2 PANX2 PLAT ASXL1 LRRC4B P2RX2 SLC35A2 COL17A1 TMEM139 DOC2A MXD3 TMEM278 FAM222A DYRK1B MAST1 LEFTY1 CCDC127 MTSS2 MAPK11 CELF5 MICAL1 MAPK8IP2 ATOH8 NPB SERPINF2 ZBTB22 TIMM44 PPP2R2C CNFN TPGS1 YIF1A UST DPYSL4 SARS2 WFDC1 ATP12A REPS2 CHST13 SLC37A3 MXD4 TBXA2R PIF1 PADI4 DKK3 NPR1 JADE3 NKX6-2 GJB2 WNT9B CHRNA2 NEUROG3 PWWP2A FOXE3 FAHD2A PRSS23 CACNG6 GAREM1 LRRC14B SCARF2 CRELD2 D2HGDH HOXB6 KANK3 AVP TMC2 FBXL13 ASB6 CRCP CCDC125 HES2 SRRM3 DSTYK PHLDA2 RBBP8NL NUDT16L1 FKBP10 RAB12 DOK7 SAMD11 SLCO4A1 RAD54L BHLHE22 SPEG PON1 TTYH1 POLR2E MROH5 TBX6 WTIP SLC45A3 CTXN1 RILP UTS2R PRRX2 PAX2 WNT7B HS3ST6 MPPED2 TNFRSF11A SLC25A18 SLC6A8 PIK3R2 BOD1 KIRREL2 COL2A1 LRRC25 KMT5C CPT1C CBX8 IDUA SLC67A1 GNPTG PDXK EBF2 MAPK12 ADGRA2 CILP2 EN2 SHANK3 CACNA2D2 FLNC PEG10 DCHS1 ADRA2C MAFK LMO4 SHISAL2A RNF215 SLC6A18 TTC34 NKX1-2 CPD ASS1 COBL MYH11 CDX1 DYSF SLC17A7 LATS2 OTP PALM NTMT1 COL9A3 IL17RE CACNA1C TRAM1L1 F12 NEDD4 ZNF395 ASPNAT MUC2 IRS2 TIGD5 YBX2 ZNF469 APC2 SMAD6 METTL27 INKA2 ESRP1 ABCG4 MAPK8IP1 AQP5 TFAP2D ZBTB46 GLI2 GAL3ST3 FAM78A PLEKHG4B ENOX1 VGF CPLX1 RBM20 GGN MYH14 ALK PLCH2 NACC1 TRIM71 GRIN3B TMEM120B EFNA2 PFAS RNF39 RADIL DTYMK BOK ROBO4 POU4F1 PHOX2A MAPKAPK2 ATXN1 LHX2 PAPLN REM2 CCNE2 CACNG2 SCRIB IRF2BP1 LRRC43 RBPMS TNK2 NPHS2 EPN3 HINFP PRDM8 ONECUT1 MAPK4 SNTG2 PRKCZ PRSS56 FGF19 GATA5 CAMSAP3 DRD4 FNDC4 LRRC2 POU3F2 SLC29A4 B3GNT9 PHF21B NRTN TMEM259 SLC49A3 FER1L6 SHC2 LARGE2 TCERG1L POU4F3 MICALL2 CDH5 ADAMTSL2 NOTCH3 ADRB3 SPATA2L KLHDC4 TRPV4 GPC1 AFF2 TMEM240 HIC2 ODAD1 SCX TMPRSS6 MATN4 IRX2 FBXO46 GET4 MED27 SMTNL2 GPR137 SCLY FOXC2 USP2 TERB1 SDK1 HIPK4 ESPN KIFC2 C1QL4 CDX2 HELT EGR3 IGFBP5 GIPC3 STXBP5L RFNG GRIN1 TNFAIP8 ACTR5 PLIN1 SLC16A5 SLC22A31 GULP1 CLCN7 EML3 RFLNA NXPH4 KCNQ2 SH3PXD2B MTMR8 PXDN TMEM151B MN1 PAK3 ZNF503 ZFPM1 GTSE1 MMP21 BAIAP2 SYN1 KANSL3 HID1 PPARGC1B MBD1 CCNA1 MAN2C1 CABP1 PDE4C FOXI2 PRKCG ZNF100 KCNG2 SKIDA1 GAL3ST2 SNAPC2 PCBP4 HAPLN4 BEAN1 RAVER2 XRCC3 ARHGAP12 BCAR1 CIAO2B MYO19 RAPGEFL1 GRIN2D VPS37B SLC9A3 SPHK2 KCTD17 AJAP1 SLC25A28 LAG3 RNF44 GFY PXDNL LAPTM4B ABO FOXI3 ATG4B CTU1 CCDC177 DVL1 SPRED3 TK1 NEXMIF GRM6 SYNDIG1L CD1E FOXN4 HOXA13 AGAP3 NPBWR1 C1QL1 MUC5AC SCRT1 ZNF219 PAIP2B GCGR KIF26A RFLNB CACNG8 SKOR2 ITPR1 KLHL17 SERINC4 OAF KCTD1 SLC8A2 KCNAB3 SNX21 HSPA6 SLC44A3 MXRA8 PPP2CB NFIC DCDC2B FGFRL1 ADAP2 HES3 TRIP10 COPG2 KCNK4 TDRD9 RAB40B ZNF316 MEGF8 HSF5 TGDS SYCN
